Paper: PMC9563623
Source: Rummagene, which extracts columns of genes from supplementary tables. Genes are given as human symbols even where the study used another organism, and not in the table's order.

Column: cells-11-02945.nxml--Sample
Caption: seemed to preserve a certain volume and integrity in comparison with the native tissues (**Table 2**)  Quantitative measures of sample appearances. Weight, external diameter and length of esophageal tubules (ETs) and patches (EPs) before (ETN, EPN) and after decellularization with Protocols Nos. 1 (ET1, EP1), 2 (ET2, EP2) and 3 (ET3, EP3)ETNET1ET2ET3EPNEP1EP2EP3
Genes (5): EDN1, EDN2, EDN3, PTGER1, PTGER3
